Paper: PMC10025344
Gene lists read by software from the paper's tables and supplementary files (Rummagene). Names were converted to human gene symbols, whatever the organism studied; row order is not kept.

Column: DataSheet1.docx-0-Gene
Caption: Click here for additional data file
Genes (9): ACE2, ADD1, AGT, AGTR1, CACNA1C, MMP3, NEDD4L, NR1H3, PTPRD
